Paper: PMC12831780
Gene lists read by software from the paper's tables and supplementary files (Rummagene). Names were converted to human gene symbols, whatever the organism studied; row order is not kept.

Column: 432_2025_6418_MOESM2_ESM.xlsx-Suppl_4_ITHdrivers_SW480-Genes
Genes (292): AACS, AAR2, ABCD3, ABCF2, ABHD10, ACACA, ACADSB, AFG3L2, AKAP8, ALDOC, ANP32E, ANXA3, ARF6, ARID2, ARRB1, ATF1, ATG3, ATL2, ATP6V1F, AZGP1, B2M, BOP1, BRIX1, C8orf82, CAMK2D, CARS1, CBX5, CC2D1A, CCDC47, CD164, CD9, CELF1, CHCHD4, CHEK1, CHMP1B, CIAO2A, CIAO2B, CKB, CNN2, CNOT9, COMMD4, COMMD9, COX7B, CPSF1, CRNKL1, CTPS2, CTSA, CTTN, CWC27, CYB5B, CYB5R3, DAD1, DAP, DCTD, DCUN1D1, DCXR, DDX19B, DDX21, DHX36, DNAJC2, DNMT1, DYNC1LI2, DYNLT1, EBP, EDC3, EIF4E2, ELAC2, ELP1, EMG1, EML4, EMSY, EPB41L2, EPHA2, ESRP2, EXOSC2, EXOSC6, FAIM, FAM3C, FANCI, FIS1, FKBP11, FKBP1A, FKBP5, GALK1, GALNT7, GATD1, GBE1, GID8, GINS3, GLS2, GLUL, GMDS, GMPPA, GNG5, GNPNAT1, GOLPH3, GTF2E1, GUCA1A, GYG1, H1-5, H2BC26, HACD3, HCCS, HDAC1, HIKESHI, HMBS, HMGCS1, HP1BP3, HSBP1, HSPA14, HSPA2, HSPB1, HTATIP2, HYPK, ILK, INTS13, IPO11, JUP, KLC2, KRT14, LARP4, LCK, LCP1, LDAH, LGALS3, LMO7, LSM14B, LUC7L, MACROH2A1, MAIP1, MAPK14, MARCKS, MBNL1, MEMO1, MICOS13, MLLT11, MRPL1, MRPL11, MRPL17, MRPL23, MRPL30, MRPL38, MRPL41, MRPL44, MRPL45, MRPL49, MRPL55, MRPS11, MRPS30, MRPS7, MTA2, MTTP, MVD, MXRA7, MYBBP1A, NAA40, NAT10, NBDY, NCOA5, NDUFA7, NDUFB3, NES, NIT2, NOP2, NSDHL, NUDCD1, NUDT4, NUTF2, OCIAD2, OGFOD1, P4HA1, PAIP1, PCCB, PCYOX1, PDHX, PELP1, PFN2, PGM3, PIP4K2C, PITPNA, PITPNB, PLP2, PLS3, PMVK, POF1B, POLDIP3, POLR2H, POMP, PON2, PPCS, PPP4R3A, PPP6C, PSMB3, PSMD10, PSMD5, PSMG2, PSMG3, PSPH, PTBP3, PTCD3, PTPMT1, PTPN6, PUS7, PWP2, RALB, RAVER1, RBM17, RCN1, RMDN1, RNF20, RNMT, RNPEP, RPAP3, RPL10, RPL13A, RPL15, RPL23A, RPL32, RPL4, RPL7, RPS24, RPS8, S100A10, S100A16, SAFB2, SAMHD1, SEPHS1, SERPINB1, SFN, SH3GLB1, SLC1A5, SLC25A10, SLC25A24, SLC7A5, SMNDC1, SNRPC, SPAG9, SPOUT1, SPTBN2, SPTLC1, SRI, SRSF11, STRN, STT3A, STT3B, STUB1, STX3, SUMO3, SUPT5H, SYMPK, TAGLN2, TBC1D15, TBCE, TBL3, TFCP2, THRAP3, THUMPD1, TIA1, TIGAR, TIMM13, TMEM109, TMSB4X, TMX3, TNPO3, TOMM7, TPD52L1, TPP1, TPP2, TRIR, TRMT11, TXN2, TXNDC9, TXNRD2, UBA5, UBE2V2, UBE3A, UNC45A, UROD, USH1C, USP28, USP39, USP9X, VPS25, WASHC2A, WDR3, WDR5, WDR75, WRNIP1, YBX1, YKT6, YLPM1, ZNF622

Column: 432_2025_6418_MOESM2_ESM.xlsx-Suppl_5_ITHdrivers_SW620-Genes
Genes (307): AACS, ABHD10, ABHD11, ACAT2, ADA, AGFG1, AK4, AKAP8, ALDH16A1, ANXA3, ANXA4, APP, ARID2, ARRB1, ATF1, ATG4B, ATL2, ATP6V1F, AZGP1, B2M, BCKDHA, BCL2L1, C8orf82, CAMK2D, CAPG, CC2D1A, CD164, CD9, CDK6, CELF1, CENPV, CHCHD4, CHEK1, CHMP1A, CHMP1B, CIAO2A, CKAP5, CKB, CMIP, CNBP, CNOT9, COA3, COMMD4, COTL1, COX7B, CPD, CPSF1, CPSF6, CRNKL1, CSRP2, CTSA, CTSB, CTSD, CUL5, CWC27, CWF19L1, CYB5R3, DAP, DCPH1, DCTD, DCTN3, DCUN1D1, DCXR, DERA, DHFR, DHX15, DHX36, DNAJC2, DNM3, DYNLT1, EBP, EDC3, EIF4E2, EIF4G1, ELAC2, ELP1, EMC2, EMC8, EML4, EMSY, EPB41L2, EPHA2, ERMP1, ESD, ESRP2, EXOSC2, EZR, FADD, FAIM, FAM3C, FANCI, FANCM, FKBP5, GABARAPL2, GALK1, GALNT7, GATD1, GBA1, GBE1, GEMIN4, GEMIN6, GFM1, GINS3, GLB1, GLO1, GLUL, GMPPA, GNG5, GOLPH3, GPX2, GSN, GSPT2, GSTK1, GTF2F2, GTF3C4, GUCA1A, H1-5, HDAC1, HEXA, HIKESHI, HMGB3, HP1BP3, HSBP1, HSD17B11, HSPA2, HSPB1, HSPH1, HTATIP2, IDH2, IGF2R, INTS13, IPO11, JUP, KLC2, KPNA2, KPNA4, KRT14, KRT16, L2HGDH, LCP1, LDAH, LGALS3, LSM14B, LSM3, LUC7L, MACROH2A1, MAIP1, MAPK14, MARCKS, MARS1, MBNL1, MEMO1, METTL13, MICOS13, MLLT11, MMAB, MRGBP, MRPL1, MRPL30, MRPL41, MRPL44, MRPL55, MRPS11, MRPS30, MRPS7, MTA2, MTTP, MVD, MXRA7, MYBBP1A, NAA10, NAA40, NBDY, NCAPH, NCOA5, NDUFA8, NDUFB3, NDUFB9, NDUFS7, NES, NFYC, NHP2, NLE1, NOP2, NRAS, NUDCD1, NUP210, OAT, OCIAD2, OGFOD1, OXCT1, P4HA1, PAIP1, PCCB, PCYOX1, PDHX, PDLIM5, PDS5A, PELP1, PFKL, PFN2, PGM3, PIP4K2C, PIR, PLP2, PLS3, POLR2H, POMP, POR, PPCS, PPFIBP1, PPP1R12A, PPP1R2, PPP2R1B, PPP4R3A, PPP6C, PRPF31, PSMD10, PSMG2, PSMG3, PSPH, PTCD3, PTPN6, PUS7, PWP2, RAVER1, RHEB, RMDN1, RNF20, RPL13A, RPL23A, RPL32, RPL37A, RPL4, RPL9, RPS27L, S100A16, SERPINI1, SH3GLB1, SLC12A2, SLC1A5, SLC25A4, SLC2A1, SLC7A5, SMC4, SMNDC1, SNRPC, SNX9, SOD2, SORD, SPAG9, SPOUT1, SPTBN2, SRI, SRSF10, SSBP1, STIM1, STRN, STT3B, STX3, SUCLA2, SUGT1, SUMF2, SUMO3, SUPT5H, SYMPK, TBC1D15, TBCE, TBL3, TCERG1, TCP1, THUMPD1, TIA1, TIGAR, TKFC, TMEM109, TMEM126A, TMX2, TNPO3, TOLLIP, TOMM7, TOP1, TPD52L1, TPP1, TRMT11, TSC22D1, TSFM, TUBB3, TXN2, TXNDC9, TXNRD2, UNC45A, USH1C, USP10, USP28, USP9X, VPS25, WASHC2A, WDR3, WDR5, WDR75, WRNIP1, WTAP, XRCC1, YBX1, YLPM1, ZNF622

Column: 432_2025_6418_MOESM2_ESM.xlsx-Suppl_6_ssGSEA_pathways_SW480-Submitted_entities_found
Genes (9): AZGP1, CAMK2D, DHX36, EBP, GALK1, KRT14, NOP2, TOMM7, VPS25

Column: 432_2025_6418_MOESM2_ESM.xlsx-Suppl_7_ssGSEA_pathways_SW620-Submitted_entities_found
Genes (12): ADA, AZGP1, CKB, DHFR, DHX36, GLUL, GSN, JUP, KRT14, PDS5A, PIP4K2C, SLC12A2
